Paper: PMC12081301
Source: Rummagene, which extracts columns of genes from supplementary tables. Genes are given as human symbols even where the study used another organism, and not in the table's order.

Column: 41588_2025_2188_MOESM3_ESM.xlsx-Supplementary_Table_3-gene
Genes (51): CYSLTR2 PIK3CA FOXA1 PLCG1 COL5A1 MED12 MYH9 MYC SMAD4 IDH1 ERBB4 GTF2I CEBPA IDH2 RXRA CACNA1A BRAF PPP2R1A MECOM GRIN2D MTOR EPAS1 PPP6C MYD88 KRAS DICER1 CTNNB1 RHOB DACH1 MET GNAS GNAQ SMARCB1 SPOP EEF1A1 MAP2K1 EP300 FBXW7 SOS1 ACVR1 MACF1 PIK3R2 PDGFRA NFE2L2 PCBP1 BCOR PIK3R1 KEAP1 DHX9 ERBB3 ERCC2

Column: 41588_2025_2188_MOESM3_ESM.xlsx-Supplementary_Table_4-gene
Genes (109): MYD88 SMC1A LZTR1 CYSLTR2 EGFR CARD11 IDH1 PDGFRA FBXW7 WT1 RRAS2 MECOM MYH9 FGFR3 ERCC2 MAPK1 CNBD1 PTPN11 ERBB4 RHOB U2AF1 GRIN2D FOXA1 RHOA MYC CUL1 MTOR SMARCB1 RET NRAS CTNNB1 PPP6C AKT1 DHX9 EPAS1 PIK3R2 CDK4 SPOP PIK3CA FGFR2 MYCN SF1 MET NPM1 CACNA1A PMS1 ZCCHC12 BCOR PLXNB2 PTPDC1 PPP2R1A ERBB3 HRAS DIAPH2 DICER1 EP300 CHD4 BRAF GTF2I NFE2L2 GNA13 POLRMT SETBP1 RXRA KRAS TAF1 PTPRC MACF1 EIF1AX CDH1 GNAQ EEF1A1 IDH2 MAX SMAD4 SMC3 CD79B DMD MSH3 SMARCA4 PIK3R1 CCND1 CEBPA PLCB4 ACVR1 CDKN1A DACH1 ARID1A GNA11 GNAS PIM1 MAP2K1 SOS1 ZNF133 MED12 KLF5 PLCG1 SF3B1 ERBB2 TP53 PCBP1 FLT3 PIK3CG SOX17 RAC1 XPO1 COL5A1 KEAP1 KIT

Column: 41588_2025_2188_MOESM3_ESM.xlsx-Supplementary_Table_6-Anchor1_promoter_id
Genes (12): VAMP1 VSIR ACRBP CD274 COPS7A HAVCR2 JAK2 C10orf105 SLC29A3 RCL1 AK3 CHD4

Column: 41588_2025_2188_MOESM3_ESM.xlsx-Supplementary_Table_6-Anchor2_promoter_id
Genes (9): CYFIP2 RIC1 VSIR DNAJB12 LPCAT3 ERMP1 CD274 DDIT4 PSAP

Column: 41588_2025_2188_MOESM3_ESM.xlsx-Supplementary_Table_7-Anchor1_promoter_id
Genes (8): AOX1 CEACAM16 TBX3 INHBB SCD MLLT10 DRG2 OCEL1
